Paper: PMC8747905
Source: Rummagene, which extracts columns of genes from supplementary tables. Genes are given as human symbols even where the study used another organism, and not in the table's order.

Column: ECAM2022-5728408.nxml--Core_targets
Caption: EGFR were acquired, and the details of the 53 key targets are listed in **Table 2**  The details of the 53 key targetsAKT1VEGFAMAPK3TNFEGFRSRCPTGS2MMP9JUNESR1KDRPIK3CAARMDM2MMP2APPPPARGBCL2L1ACEIGF1RPGRSERPINE1F2MPONR3C1MCL1PLGAGTR1CYP19A1IGFBP3AHRPGFABCB1PTPN1PPARAACHEPLA2G4AMMP3PLA2G1BALOX5TERTF3CNR1NOX4MMP8NOS2AKR1B1PTGER3ENSG00000196689FABP4NLRP3PDE4ARARB
Genes (53): F2 ACE F3 IGFBP3 AHR VEGFA PTPN1 TERT AKR1B1 PLA2G4A MDM2 PLG AGTR1 FABP4 TNF MPO CYP19A1 APP ABCB1 IGF1R BCL2L1 CNR1 NLRP3 MMP8 ACHE NOS2 SERPINE1 PGR EGFR MCL1 PDE4A NOX4 PPARA PLA2G1B JUN MMP9 AKT1 MMP3 AR PGF PTGS2 ESR1 TRPV1 MMP2 SRC ALOX5 PIK3CA PPARG PTGER3 RARB NR3C1 KDR MAPK3
